Paper: PMC4709832
Gene lists read by software from the paper's tables and supplementary files (Rummagene). Names were converted to human gene symbols, whatever the organism studied; row order is not kept.

Column: fphys-06-00424.nxml--Abbreviation
Caption: an unbiased 29-plex cytokine screen. Among the 29 cytokines measured, only monocyte chemoattractant protein **1**  Cytokine concentrations from skeletal muscle biopsy samples 24 h before (Pre) and 48 h after (Post) two bouts of exercise consisting of 300 maximal lengthening contractions (LC) separated by 27 daysIP-10MCP-1IL-4GCSFIFNa-2IL-13IL-5IL-6IL-7VEGF
Genes (9): CXCL10, IL6, IL7, VEGFA, IL13, CCL2, CSF3, IL4, IL5
